Paper: PMC7405422
Source: Rummagene, which extracts columns of genes from supplementary tables. Genes are given as human symbols even where the study used another organism, and not in the table's order.

Column: Table_4.xls-Foglio1-Unnamed_7
Caption: Proteins down regulated in mitochondria of cells grown on ns-ZrOx or exclusively expressed on flat-ZrO2 in the comparison ns-ZrOx vs flat-ZrO2. Proteins were considered differentially expressed if they were present only in one condition or showed a statistically significant difference (t-test p ≤ 0.05)  Click here for additional data file
Genes (190): ACADL ACADSB ACLY ACO2 ACOT9 AIFM1 ALDH18A1 ALDH1L2 ALDH2 ARL8B ATAD1 ATP13A1 ATP5F1A ATP5F1B ATP5F1C ATP5F1D ATP5MK ATP5PB ATP5PD AUH BAG2 BCKDK CALR CCT7 CHCHD3 CISD1 CLPX CNPY2 COA3 COX5A COX5B COX6A1 COX7A2L COXFA4 CS CYB5R3 DDOST DHRS4 DNAJA1 DNAJC19 ECHS1 EEF1B2 EEF1G EMC2 ESYT1 ETFB ETFDH FH FKBP11 FKBP2 GANAB GATD3 GCAT GDAP1 GNB1 GOT2 GPD2 GRPEL1 HADH HADHA HADHB HAGH HSD17B10 HSP90AA1 HSP90AB1 HSP90B1 HSPA5 HSPA8 HSPA9 HSPD1 HYOU1 IDH2 IDH3A IDH3B IMMT ISCA2 IVD LETM1 LRPPRC LRRC59 MAOB MCCC2 MCU MDH2 MICOS10 MLEC MRPL12 MRPL2 MRPL48 MRPS9 MT-CO2 MTHFD1L MYH10 MYL6 NADK2 NDUFA12 NDUFA13 NDUFA8 NDUFB4 NDUFB8 NDUFS1 NDUFS2 NDUFS3 NDUFS4 NDUFS6 NDUFS7 NDUFV1 NDUFV2 NFS1 NFU1 NNT NT5DC2 OAT OGDH OPA1 P4HB PC PCCB PCK2 PCMT1 PDHA1 PDHB PDIA3 PGAM5 PGRMC2 PHB1 PHB2 PMPCB POLDIP2 POR PPIB PRDX5 PYCR2 RAB1B RAB3D RAB7A RACK1 RPL10 RPL10A RPL13 RPL23 RPL31 RPL34 RPL4 RPL5 RPL6 RPL8 RPLP2 RPN1 RPN2 RPS13 RPS14 RPS15A RPS16 RPS3 RPS8 RRBP1 SAMM50 SCARB2 SDHA SDHB SHMT2 SLC25A12 SLC25A25 SLC25A3 SLC25A5 SND1 SPCS2 SRPRB SSR4 STOML2 STXBP1 SUCLG1 SUCLG2 TFRC TMED10 TMEM65 TMTC3 TOMM20 TRAP1 TUBB TUFM TXN2 UQCRC1 UQCRQ VAPB VDAC1 VDAC3 YME1L1 YWHAE

Column: Table_6.xlsx-Foglio1-Unnamed_7
Caption: ≤ 0.05 in the three comparisons are shown in the Supplementary Material (Supplementary Tables S1–**S6**)  Proteins down regulated in mitochondria of cells grown on flat-ZrO2 or exclusively expressed on Glass in the comparison flat-ZrO2 vs Glass. Proteins were considered differentially expressed if they were present only in one condition or showed a statistically significant difference (t-test p ≤ 0.05)  Click here for additional data file
Genes (33): ATP5MK CALR CISD1 COX6B1 DLD DNAAF9 ETFA GANAB GAPDH HNRNPK HSP90B1 HSPA5 HYOU1 IDH2 LMAN1 MAOB MDH2 MICOS10 NDUFA11 PARP1 PDIA3 PPIB PRDX4 PRDX5 RACK1 ROMO1 RPL10A RPL30 RPS16 SLC25A5 TIMM17A TIMM8B ZZEF1

Column: Table_5.xls-Foglio1-Unnamed_7
Caption: Proteins up regulated or exclusively expressed in mitochondria of cells grown on flat-ZrO2 in the comparison flat-ZrO2 vs Glass. Proteins were considered differentially expressed if they were present only in one condition or showed a statistically significant difference (t-test p ≤ 0.05)  Click here for additional data file
Genes (121): ABCB10 ACAD9 ACADL ACADSB ACLY ACO2 ACTN1 AIFM1 ALDH18A1 ALDH2 ANXA1 ARG1 ARL8B ATAD1 ATP5F1A ATP5F1B ATP5F1C ATP5F1D ATP5PB ATP5PD AUH BAG2 CCT7 CHCHD3 COX5A COX5B COX6A1 COX7A2L CYB5R3 DDOST DNAJA3 DNAJC11 DNAJC19 ECHS1 EEF1G EEF2 EMC8 ENO1 ESYT1 ETFDH FH FKBP11 GATD3 GOT2 GRPEL1 HADHA HADHB HAGH HSD17B10 HSP90AA1 HSP90AB1 HSPA8 HSPA9 IARS2 IMMT ISCA2 LAP3 LRPPRC LRRC59 MAPK1 MCCC2 MCU MRPL2 MRPS9 MTHFD1L MYH10 NADK2 NDUFA12 NDUFA8 NDUFB4 NDUFB8 NDUFS2 NDUFS3 NDUFS4 NDUFS7 NDUFV1 NFS1 NFU1 NNT OAT OGDH OGDHL OXCT1 PC PCCA PCCB PCK2 PCMT1 PDHB PGAM5 PHB1 PMPCB POLDIP2 POR PYCR2 RAB1B RAB21 RAB7A RPL10 RPL23 RPL3 RPL31 RPL6 RPS3 SDHA SDHB SHMT2 SLC25A12 SLC25A3 SPCS2 SSR4 STOML2 STXBP1 TFRC TIMM9 UQCRC1 VDAC1 YME1L1 YWHAE YWHAH YWHAZ

Column: Table_2.xls-Foglio1-Unnamed_7
Caption: the mitochondrial inner membrane lowering the expression of many proteins involved in cristae formation (**Supplementary Tables S2**)  Proteins down regulated in mitochondria of cells grown on ns-ZrOx or exclusively expressed on Glass in the comparison ns-ZrOx vs Glass. Proteins were considered differentially expressed if they were present only in one condition or showed a statistically significant difference (t-test p ≤ 0.05)  Click here for additional data file
Genes (128): ACLY AIFM1 ALDH18A1 ATP13A1 ATP5F1A ATP5F1B ATP5F1C ATP5F1D ATP5MK ATP5PD BCKDK CALR CHCHD3 CISD1 CLPX CNPY2 COA3 COX6B1 COXFA4 CS DHRS4 DLD DNAAF9 DNAJA1 EEF1B2 EEF1G ESYT1 ETFA ETFB ETFDH FH FKBP2 GANAB GCAT GDAP1 GNB1 GPD2 GRPEL1 HADH HNRNPK HSP90B1 HSPA5 HSPA9 HSPD1 HYOU1 IDH2 IDH3A IDH3B IMMT IVD LETM1 MAOB MDH2 MICOS10 MLEC MRPL12 MRPL48 MT-CO2 MYL6 NDUFA12 NDUFA13 NDUFS2 NDUFV1 NDUFV2 NFS1 NNT NT5DC2 OAT OCIAD2 OGDH OPA1 P4HB PARP1 PC PCCB PCK2 PDHA1 PDHB PDIA3 PGAM5 PHB2 PPIB PRDX3 PRDX4 PRDX5 RAB3D RACK1 RARS1 ROMO1 RPL10A RPL13 RPL23 RPL34 RPL4 RPL5 RPL6 RPL8 RPLP2 RPN2 RPS14 RPS15A RPS16 RPS18 RPS8 RRBP1 SAMM50 SCARB2 SDHA SFXN3 SLC25A25 SLC25A5 SUCLG1 SUCLG2 TIMM17A TIMM8B TMED10 TMEM65 TMTC3 TOMM20 TRAP1 TUBB TUFM TXN2 UQCRQ VAPB VDAC1 VDAC3 ZZEF1

Column: Table_1.xlsx-Foglio1-Unnamed_7
Caption: to the t-test; p-value ≤ 0.05 in the three comparisons are shown in the **Supplementary Material**  Proteins up regulated or exclusively expressed in mitochondria of cells grown on ns-ZrOx in the comparison ns-ZrOx vs Glass. Proteins were considered differentially expressed if they were present only in one condition or showed a statistically significant difference (t-test p ≤ 0.05)  Click here for additional data file
Genes (34): ABCB10 ACTN1 ALDH9A1 ANXA1 ARG1 DBI DNAJA3 EEF2 EMC8 ENO1 GOT2 GSTP1 HSP90AA1 HSPA8 IDE LAP3 LRPPRC LRRC59 MAPK1 MYH9 NDUFB4 NDUFB8 NDUFS4 OGDHL OXCT1 PKM RAB7A RPL3 SLC25A3 STXBP1 TM9SF4 VIM YWHAH YWHAZ

Column: fcell-08-00508.nxml--Protein_name
Caption: cytoskeleton (ACTN1, MAPK1, and MYH9) (Figures 1D,E, 5, Table 2 and Supplementary Table S7). **Table 3**  List of all the mitochondrial proteins differentially regulated in the comparison ns-ZrOx vs Glass that are involved in TCA cycle and the complex of the aerobic respiratory chainPDHBSUCLG1OGDHIDH3ACSIDH3BPDHA1MDH2SDHASUCLG2FHMDH1ACLYDLDIDH2IDH3GOGDHLPCPCK2SUCLA2NDUFB8SLC25A3NDUFA12NDUFV2NDUFA13NDUFS2NDUFS8NDUFV1NDUFB4NDUFS4UQCRQCOA3COX6B1NFUFA4NDUFA4MT-CO2ATP5BATP5C1ATP5A1ATP5DSLC25A5
Genes (40): ACLY ATP5F1A ATP5F1B ATP5F1C ATP5F1D COA3 COX6B1 COXFA4 CS DLD FH IDH2 IDH3A IDH3B IDH3G MDH1 MDH2 MT-CO2 NDUFA12 NDUFA13 NDUFB4 NDUFB8 NDUFS2 NDUFS4 NDUFS8 NDUFV1 NDUFV2 OGDH OGDHL PC PCK2 PDHA1 PDHB SDHA SLC25A3 SLC25A5 SUCLA2 SUCLG1 SUCLG2 UQCRQ

Column: Table_3.xlsx-Foglio1-Unnamed_7
Caption: Proteins up regulated or exclusively expressed in mitochondria of cells grown on ns-ZrOx in the comparison ns-ZrOx vs flat-ZrO2. Proteins were considered differentially expressed if they were present only in one condition or showed a statistically significant difference (t-test p ≤ 0.05)  Click here for additional data file
Genes (17): ACTN1 ALDH9A1 ANXA1 ARG1 COX6B1 DBI DLD ENO1 GSTP1 IDE LMAN1 MYH9 NDUFA11 PKM RPL30 VIM YWHAZ
